Paper: PMC10827692
Gene lists read by software from the paper's tables and supplementary files (Rummagene). Names were converted to human gene symbols, whatever the organism studied; row order is not kept.

Column: main.nxml-Table_2-Function
Genes (10): ATP5PF F10 F11 F12 F2 F3 F5 F7 F8 F9
